Paper: PMC10996034
Gene lists read by software from the paper's tables and supplementary files (Rummagene). Names were converted to human gene symbols, whatever the organism studied; row order is not kept.

Column: Supplementary_Data2.xlsx-Table_SI-Table_SI_List_of_log2FoldChange_in_498_differentially_expressed_genes
Genes (494): STK24 HELZ2 SNX10 BET1 VEPH1 DDX60L AARD CD4 CYP1B1 COL6A3 EXOC6B SULF2 UNC5C AKT1S1 ZNF485 PIAS4 ATP11B CAPN15 FASN MAP1A PGS1 GADD45A MAN1A1 NEURL1B ECH1 TNS3 ELOVL6 ZNF778 GLB1L2 ISL1 MMP10 ITPKB TGFB3 TRIM38 PCK2 SP140L PTP4A1 TMSB10 HMBOX1 POLR3GL FBLN1 OAS2 LSS ALDH1L2 CDKN2A ANXA9 SIX3 PLK2 HSPA1A RIMKLA USP18 HOXB4 SVIL ADGRL2 ANKLE1 ARMCX2 ZBTB5 ACSL1 CCDC77 FZD1 SPHK2 CPPED1 SNCG OLFM2 ZFHX2 ZNG1F CRADD QPRT TBX1 GSG1 IFI6 SERPINB8 ADGRB1 MAP3K13 ZNF239 FBXO22 TRIB3 MNMIP1 ADGRG6 COL26A1 UGT3A2 SEMA3D NR2F2 GPM6A GALNT10 SHISA9 ZFHX4 GNAI1 LOXL2 RNF207 MIMS2 SLC38A4 BCAS3 ITM2C ONECUT2 GNPDA1 SMAD6 ZNF532 MT1X FAS CKMT1A RIGI TMX4 STRA6 FBXL7 FOXN4 RPL22L1 MRPS35 GALNT4 RHOC PODXL2 CASKIN2 TYRP1 SUN3 CRTC1 ZNF12 CD9 ACAT2 SLC2A6 NCAM2 SLC7A11 DIXDC1 TRIM22 ARL17A PHYHD1 SAMD10 KCNC3 PIANP PDE9A COL1A1 PDE4C FAXDC2 ALPK1 FZD7 SLC25A37 HID1 ARID3A NPAS2 CPNE8 EOMES UNC5B TMT1A ISG15 UNC13C HSD3B7 FADS2 WWOX DNMT3A ARMC10 MAP2K6 MGST2 TMSB4X CDC42EP4 STXBP1 G6PD GDF15 SLC3A1 LUM AKAP12 EFNA5 VDR AJUBA OGFRL1 RHOBTB1 PSD3 COBL MAP9 BCL6 ZNF430 ARHGAP28 GPHRA ARHGEF17 CUBN FZD6 CLMN CKMT1B CBX2 NOMO2 CASP4 ZIC2 ZSCAN18 GPER1 ACOT2 VPS50 ANKRA2 AKNA CYB5R2 BICC1 HERPUD1 DHRS4L2 CIC FLRT3 UBE4B SLC48A1 TFCP2L1 ARMCX4 IRF2BPL NUPR1 PARP15 TOB1 ASS1 EPAS1 PCDHGC3 FZD8 ECM1 ALG10 PXMP4 ADAMTS1 MRC2 CNNM1 ST8SIA6 PNPLA6 RHEBL1 CNRIP1 CCDC86 EMC10 LMCD1 DLX2 DOT1L NR1D2 TMEM38A FGF18 SHROOM3 ZNF431 PAX9 SNTB2 LAMC3 INPP5D KLHL29 DKK1 EBI3 WBP2 PCGF2 ADAM19 SAMHD1 SIK1 NBPF10 ZNF718 ZNF775 PERP GLUL ARID5B ANK3 TMEM182 RBPMS MYO1B GTF2H2 TTLL3 MEST KLF10 SEMA4F ATF3 LIMA1 KRT10 PRNP DYNLT3 SLC38A12 ACTR6 PCDH1 OLFML1 SNX27 COTL1 WDR27 BCAT1 SSBP2 DPY19L2 DOK1 LRCH3 PLIN2 JAM2 MMRN1 ZNF680 PLGRKT MOCOS LRRTM4 CD248 FREM2 TC2N SMARCA1 THBS1 ADM2 HOXB2 MYRFL SETD1A NANOS1 IGF1R SERPING1 GM2A TET1 SDC2 ZNF121 MCOLN1 POC1B NYAP1 ABCB1 UCP2 DHRS2 ZIC5 AGFG2 EME2 TSPYL1 ALS2 ZDHHC21 MT1A ZBTB12 FZD2 GSPT1 MAGOHB PDE4DIP SNAPC3 UCHL1 RGS3 DERA CDKN2B CNN1 HPS4 TRPS1 DMD CDKN1A KIF3C ULK2 ZNF114 ARSD RAPGEF3 FAM117A OMA1 TFPI CDK1 CDR2L GPC5 SLC29A2 PMAIP1 SRCIN1 SIX2 TSPAN13 ZFP62 PI15 RTBDN MRPL51 RNF24 MAB21L3 BCL2 AHI1 HSPA1B PCDHB2 VGF CDK18 GLA PPM1J WDFY2 SLC40A1 ZNF646 CTPS1 PDCD4 PELI2 SLC43A1 ARHGAP4 GDF11 CLCN6 SYNE1 ZDHHC15 COL7A1 AKR1B1 ZNF714 ERAP2 MRPS6 SYPL2 PSTPIP2 TPK1 SHC1 ZBTB37 HSD17B7 ZNF738 TMEM170B EIF2B3 ARG2 MAP3K1 PHLDA1 PPARD BRWD3 CCZ1B HS6ST2 PDGFRB UTRN NEBL DCAF13 MT2A SMOX ZYX YBX2 LCP1 SLCO4A1 GTF2I SATB1 RAB3IP CEACAM1 SNX29 AKT3 RNF125 CLIP2 ANKRD1 RBM47 MME ZNF423 DUS4L ADM GLIPR2 CYTH1 FAM114A2 SLC46A1 RRAS2 C15orf40 FDPS ACTMAP ASNS PLXNC1 EXOC7 EIF4ENIF1 ZNF717 PRKAG1 MMP1 RGS2 BAHCC1 EIF2AK2 KHDC1L GLIS2 PHF11 RIMS4 ZNF320 SLITRK5 EPHA5 DCLK2 TRIB1 SEL1L3 PTPRU TRAPPC3L MTUS1 ERICH1 OFD1 RASGRP2 ZNF607 CYFIP2 ITGA1 TMEM140 GPX1 KPNA5 ANTXR1 KCNMB4 KITLG CDK19 PLOD2 PRKD3 DLG2 MAML2 FBLN7 EXT1 ANK2 FAM111B PACRGL LZTS3 CAPZA2 KCNN4 FLNC IL1RAP FUCA2 CCDC74A MBP STC2 LMO4 ABCA5 RBMS3 SV2A HTRA1 SLC35G2 TRIB2 SLC25A21 ZNF140 DSE LRRC8C SC5D PLSCR1 SLC5A3 SLC1A3 HERC5 TSPAN9 NBPF8 NKD1 INPP4B PDGFRA NSG1 TRPM3 SLC39A8 PCED1B DYRK3
